Gene lists read by software from the paper's tables and supplementary files (Rummagene). Names were converted to human gene symbols, whatever the organism studied; row order is not kept.

Genes (9): ANGPTL4, CAV2, NRCAM, CRYBA2, LAMA4, DUSP1, HSF4, TGIF1, NLRP3
Column: 12886_2021_Article_1915.nxml--Gene_Symbol
Caption: 1112 DEGs were identified between patients and controls. Of these 698 were up-regulated and **4**  Top 20 upregulated and downregulated differentially expressed genes (DEGs) in the JBZ group compared to the ZCR groupDDX3YEIF1AYPVALBCLDN5RPS4Y1LUMC3SAA1APODCHL1ABCC3PRF1KRT78OLAHFGRISM1GPR160SERPINA3SGPP2FABP9

Genes (19): SLC7A5, RRH, SLC16A7, MPZ, ALDH1A2, NR4A3, RGS2, NR4A2, RGPD1, ATP1A3, GRIA3, PRSS55, UROC1, ADAM33, UNC5A, ATOH7, CAPN8, BDNF, TMEM74B
Column: 12886_2021_Article_1915.nxml--Gene-id

Genes (20): SERPINA3, PRF1, APOD, RPS4Y1, CLDN5, PVALB, EIF1AY, ABCC3, ISM1, C3, SGPP2, KRT78, GPR160, SAA1, OLAH, DDX3Y, LUM, FGR, FABP9, CHL1
Column: 12886_2021_Article_1915.nxml--Gene-id_1

Paper: PMC7995707
